Paper: PMC8368024 (part 1 of 6)
Source: Rummagene, which extracts columns of genes from supplementary tables. Genes are given as human symbols even where the study used another organism, and not in the table's order.

Column: 41598_2021_96095_MOESM4_ESM.xlsx-1_vs_2-6-Unnamed_0
Caption: were divided into clusters according to the previous PCA results. Additionally, a Supplementary spreadsheet **3**  Supplementary Information 4
Genes (1150): MANSC1, IL18RAP, ATG9A, EHD3, TRA2B, TMEM87B, N4BP1, RPL12, WRAP73, TFAM, PLEKHF1, CD40LG, RPL36, TMEM69, OSGIN2, SFT2D2, VAV3, INTS10, RAB9A, PEBP1, ST3GAL2, ZBTB34, SEMA4D, RAB3D, SOAT1, LMTK2, LYRM4, RGS19, ARHGAP27, LNPEP, LDLRAP1, LRRC61, MRPL43, TRMT2B, ADO, ATF6, DHFR2, NAA38, SIDT1, FRA10AC1, GLUD1, TMEM168, FZR1, CANT1, TBCA, ATP11A, TRAM2, MORF4L2, TMEM170B, TCEAL8, NPM1, CSF2RB, ZC3H10, LIMS1, STRN3, SLC35B2, FBXO41, LIX1L, NLRP12, CPVL, ADAM9, RNASE6, ADNP, DGLUCY, AAR2, PARK7, ZNF134, GPR27, COQ7, RBM12, SCYL3, ZNF529, APOBEC3A, KATNBL1, KIF3C, DAPK1, C1RL, SLC24A4, CYP1B1, BRWD1, CXCR1, C2CD5, RPS11, MS4A7, GPR183, DDX17, PID1, CC2D1B, CHMP7, PARP9, MCPH1, ZNF746, KCNJ15, CD8B, CD86, PSMC3, NBEAL1, MX2, IRF8, ARHGEF6, TFRC, XPO1, CD180, MRPL16, SLAMF7, FERMT3, BTN3A3, TINF2, RAP1GDS1, PPM1F, TLR8, EPB41L3, UBE4A, LOXL3, ZNF700, C3orf38, CARD19, CALHM2, MPV17, NEMF, FAM3A, EFNA4, CFLAR, PTPN9, RCCD1, AKAP8L, RPS18, ITPKB, RIMOC1, ZNF101, TMEM68, CYCS, RPL41, UTP23, GPR132, CDK16, GLCCI1, DYNLL2, CEPT1, C16orf54, TUBB1, DOCK8, UBC, MERTK, MZT2A, RLIM, FKBP11, GIMAP8, PCID2, NDUFB11, RAB10, KDELR1, RCC2, FCMR, EEF2, PEX11B, MYD88, GDF15, GLI4, RBM47, TGFBRAP1, TSPAN14, C3orf62, ZNF146, KBTBD2, SIRPA, EDEM2, MITD1, CSF1R, RPL8, RTF2, MCM6, CD63, METAP2, S1PR5, PIAS2, OSBPL11, NEDD9, ABCG1, SMU1, HLA-F, GTF2H1, CD3G, SLC16A5, H2AC20, FAM117B, SENP1, YIPF2, CD59, RPL3, GNAI3, INAFM2, CELF2, PRAG1, SEMA4B, ST3GAL5, FADS2, H2BC11, NUAK2, HDDC3, GIMAP5, SLC30A7, PPP1R3D, KXD1, IRF2, BEST1, SBF1, EDC3, DSE, MICB, TNPO2, LEF1, RCOR1, MRPS21, DHPS, ING1, CPNE5, RPS6KA5, PAFAH2, UTP6, CTSC, DEGS1, TRIM21, DRAP1, MOSPD2, UBE2M, BTN2A1, EPC1, MRS2, SULT1A1, SERINC3, TRAPPC8, NDUFA11, FAU, SLCO3A1, INPP5A, PPM1M, LRFN1, LPXN, GRK5, ELF2, TTYH3, WDR83OS, PIAS1, PPP1R10, TLR10, COMT, HUWE1, CYP4F3, ZNF622, MRPS7, SNX19, TAF5L, RNPEP, SLC19A1, PCIF1, SPTAN1, CCDC124, SNX20, SHTN1, CDK7, PRF1, LRRC8C, TM6SF1, UBE2V2, LIG4, PPWD1, H3C4, NUP155, GUSB, ARHGAP1, DPEP2, CARD6, MVD, DBI, CRYBG1, FRAT2, PAN2, SAMD9, ASXL2, ANKRD44, NLRP1, DERA, KLHDC2, PFKFB2, OAS1, ZNF467, TBP, TMEM209, INTS1, RACK1, RNF145, OTULINL, METTL25B, ALDOA, ZNF75A, PUM2, TMEM43, TOMM22, RESF1, SF3B4, HS3ST3B1, ARMC7, SLFN11, CAMK1D, PARP4, NUP98, PSMB4, PCED1B, CSTF2, TTI2, CASS4, NUP205, D2HGDH, RIPK1, MED1, H2AX, CASP8, TRNAU1AP, TECPR2, RUFY1, JOSD1, NLRC4, RPL35, RPL5, EMC7, UBQLN2, TET2, AK2, CFAP20, SPATA13, AGTRAP, MASTL, GLT1D1, RNF4, TSSC4, APH1B, CYBB, IFT122, CYRIA, H4C11, SLC1A3, MORC2, ST6GAL1, CBL, GRK3, SF3B5, FAM199X, RAPGEF1, HRH2, NAGA, MARCHF1, CD48, CDS2, PUS1, PPIF, ETFB, HERC4, H2AC8, TM2D1, LRRC58, PTCH1, IQCE, MANBA, CORO1A, GSK3B, SLC25A44, OAS3, GAPDH, RRAGC, CAAP1, TUG1, SIGLEC14, ERAP1, MSH6, MAP3K1, AGBL5, ZNF264, HK3, EED, SPRYD3, CNEP1R1, KDM6B, NDUFS4, SH2D3C, FCRL6, CDC42EP2, PAQR8, PIP4K2C, LDAH, USP7, IL16, ZNF326, FPR2, MAML1, NFATC3, SLC22A15, PREX1, TOR1A, PHF20, SGPP1, SPCS3, TSHZ1, RASA2, G0S2, ETF1, FADD, C1GALT1C1, RPS17, MAD2L1BP, MAFB, WDR36, LARP4B, TK2, ZNF641, RPS20, RAB8A, SUDS3, IKZF1, NIP7, ADA2, HDHD5, ANKS3, AHR, PRRT3, FAM78A, MAN2A1, WWC3, YBEY, SLC9D1, HERC6, NENF, PIDD1, SEC24C, HMOX2, EIF3J, BAHD1, LILRA6, DPY19L3, PSMA5, SYT11, CTSH, PPP1R14B, LRRK1, ARL11, TLR2, STEAP4, TRAPPC14, SLC35F6, HIBCH, CLIP2, VPS8, SLC39A6, TNRC18, VPS39, TGFA, ILF3, NDUFB8, SLC39A9, UBASH3B, YY1AP1, FGL2, SGPL1, EDRF1, LSM3, SLC12A9, PDCD6IP, MRPL57, SUMO3, POGK, TTC9C, CBX3, MSL1, RPUSD1, CERS2, RPL32, ZBTB40, SMARCAD1, FRMD8, RPS25, SARM1, USF2, C1orf122, TMCC3, CXCR2, SAXO6, PIK3AP1, UQCC3, RPN1, LEO1, SLC71A2, TSC22D4, HAL, ATP13A1, UFC1, RPL14, CSTF2T, MGAT2, STX11, UNC93B1, TLR1, CAMK1, ATP5PO, G3BP2, PEX26, HEATR5A, CDC42SE1, PYCR2, RNH1, CASC3, PPM1D, RAB29, MS4A4A, AVL9, KRT1, GLIPR1, CREB5, COPB1, CRAMP1, DYRK2, S100A9, ZNF200, NECAP2, TBXAS1, ACTR1B, OSBPL8, KLF4, VPS52, RELCH, NCSTN, TRIM27, XYLT1, ZDHHC8, TCTN3, ZNF585A, MAP3K3, LY86, S1PR1, ALPL, TUT7, EEF1B2, DUS3L, HPS6, PAN3, PLXDC2, THUMPD1, MMGT1, GADD45B, CEBPD, ABAT, NAA10, TMEM127, SLC16A6, BCL10, BACH1, PHF11, PARP1, WDSUB1, GIT2, HVCN1, UCK1, CTSS, PDSS2, SLA, GNS, IQGAP1, ENSA, ATP13A2, VIRMA, TMEM170A, KCTD9, JCHAIN, LFNG, SLC8A1, HEATR3, KIF13B, ACTR5, PTRHD1, RTF1, ZC3H7B, DFFB, SIGLEC7, OGT, PPIB, FAM217B, SYNGR1, RPS6KA4, TAF2, TMED4, SIGLEC9, ZNF385D, GADD45G, BIN2, ALG8, GTF2H3, ANKRD9, FBXW7, CHFR, ZNF708, ADGRG5, VCPIP1, CSTF1, STX4, MYO5A, MNDA, IRF5, PLGRKT, ELP2, KIAA0040, RPL24, ITPRIPL1, CPT2, H2BC21, MRPL1, H1-2, ZNF107, UTP14C, DOCK2, MTRFR, BUD31, SAMHD1, DISC1, YARS1, PHAX, SIT1, HBP1, PPT2, ARNT, TRADD, MGAT4A, RHOB, PLXNC1, RPL23, SLC46A3, NAPB, ASCC3, DIDO1, GTF3C2, CNDP2, DGCR2, TRAF7, PRDM1, STUB1, USP30, ALG3, C2orf42, LRRC8D, GSTM4, KIAA2013, JADE2, ZNF121, MCMBP, NUDT2, EXT1, ZNF281, CKAP4, NLRC3, ZMYM5, TXNL1, TM7SF2, IL18R1, EIF1AD, SLC25A43, AAMDC, ZNF148, UBE2Q1, RNF146, ZNF623, BLOC1S3, SAP18, TWF1, APOL6, CPPED1, TNFRSF1A, RPL37A, DDX23, H2BC18, ADCY7, H2BC4, SLC12A6, DENND1B, NIBAN1, RFX3, RIPOR2, PSMC6, SH2B3, GIMAP6, RPS8, MX1, ILRUN, ZCCHC3, RPLP1, B4GALT4, UNC50, MPEG1, GOSR1, KLF7, NDUFAF8, NAA50, FOXN2, CD4, BTG3, WDR82, DOK3, TGIF2, ZNF230, AP3M1, SOS2, FXR2, TNIP1, CARD8, PACC1, CREB1, NFKBIL1, RIC8A, TMEM164, BET1, CX3CR1, SELENOW, MOCS2, LYRM1, PPP3CA, SEPTIN9, TCEA2, PTGER4, DOLPP1, ERVK3-1, WDR11, YPEL4, H1-0, SLC35C1, ATF4, IRF2BPL, IRGQ, NADK2, METTL3, TNFSF14, PPP2R2A, E2F3, RPS9, WDR20, ACTR2, THEMIS, DUSP7, TP53BP1, SLC43A1, PTGER2, TGFBR2, DYNC1H1, PEX13, INTS5, LNPK, ARFIP1, RPL39, RBBP5, IKZF2, ROMO1, OSER1, RIT1, RAB35, RCOR3, FNIP2, PLPBP, KDM4B, EFL1, RNASEL, NFKB1, UQCC5, DDX28, TP53RK, CISH, GIMAP1, ARPC1B, SMARCD3, PARP14, REM2, IL27RA, CLEC10A, ZC3H4, SELENOO, MBP, ACTL6A, CHST2, ITGAM, USP3, NUP37, RBSN, TEX261, GIMAP4, MMAB, CDC37, FGD2, RASGRP4, ULK1, SEMA4C, MTMR1, CAMLG, MEGF9, DOCK11, SOCS1, F2R, ZNF558, EIF4H, QTRT2, WDR1, UNC45A, CD53, MARCHF7, NHSL2, RPS15, TSPYL4, SEMA4A, RNF130, NRBF2, MRPL28, OAS2, NSD2, MRPL49, WIZ, SLC30A5, ARID3A, MOGS, KLF13, LMBRD2, TPST1, MANF, LRRK2, COX7B, TARS2, UBXN11, LILRA1, DNAL1, IFI27L2, GTF3A, PEAK3, FBXO38, RBMXL1, EYA3, STAMBP, GORASP2, DPF2, QRICH1, ELOA, GAS7, RAB5IF, ABHD14B, MGAT5, CALCOCO2, ABCC1, FCGR2B, ERBIN, DYNLT1, DAP, ATP5ME, YRDC, ABT1, CD93, TRIM26, APMAP, NSMCE3, PSME4, SP3, DHX8, ZNF320, MR1, HSPA1L, CREBRF, TNFRSF8, SNRPD2, RFX5, INTS14, LIN7C, TSHZ3, IGBP1, IFI16, PRRC1, ABI3, PRR5L, KCTD18, DCP1A, POU2F2, MAP2K1, ULK2, IQCB1, MTA2, TMEM229B, MFAP1, RPS10, GPX4, ENTPD1, HINT1, ILKAP, APC, IRAG1, POLB, ISG20L2, IL1R2, COMTD1, MAP3K5, TBC1D5, SDHC, TADA2B, MZB1, CREB3L2, STK11, IFFO2, TRIM35, CHST15, ST8SIA4, CD300C, EIF3B, IRF4, IPO11, UBE2L3, JAKMIP2, ISOC1, CDK13, CFP, INPP4A, CTU2, METTL13, BTN3A1, TM9SF2, PTPN6, B3GALT6, ARHGAP25, ZBTB33, TTC16, UMAD1, DEPDC5, NAIF1, ZNF12, HYCC2, TMEM260, VDAC2, PDLIM7, ANAPC11, RNF44, KCNE1, CCNJL, NOTCH1, TES, TRANK1, TMEM51, PPAT, ZKSCAN8, LPAR5, UBE2D2, FANCG, CD160, TUFT1, GCDH, LY75, RBM8A, MAP1LC3A, MED20, SYK, UBR7, HDGFL3, AURKAIP1, ZXDC, SNAP23, FBXL12, CCR7, SYNJ1, NDUFA3, GNAQ, SLAMF6, RPS5, NUDT5, TMBIM6, DCAF11, PTAFR, NACC2, DHX40, ZNF428, PTGDR, SNTB2, DHX9, CCR1, PCK2, PTMA, CSRNP2, BUD13, ZNF438, JKAMP, NDUFAF1, ADGRE5, PLAC8, GLUL, CIRBP, TIMM13, AHNAK, RANBP3, H2BC8, SPPL2B, CHCHD2, ACSL5, SSH2, ARL6IP6, DNAJB6, RHOH, ANXA5, SYNE3, SLC16A7, IGSF6, PSMC5, SPHK2, HS2ST1, SLC31A2, PLCG2, RPS6KA3, U2AF2, DUSP6, FRAT1, LATS1, HDAC5, BEX2, KCTD12, SGK3, H2BC5, LAX1, PISD, CBX1, LRRC4, ZNF557, ITPK1, PHC3, SLC25A17, NEDD8, TOR1AIP1, RAB13, FAM120B, F13A1, MLX, SLC25A24, PTPRE, TMEM9, TXNIP, PUDP, CSNK1D, PIK3CG, SLC9A8, RABIF, TRA2A, CSDE1, EXTL3, MSANTD4, CALM2, ZNF397, ZNF831, MAP1LC3B, IFIT5, TMEM80, FMNL3, RBBP7, CYP27A1, CYFIP1, NDUFV2, RPS14, HPS3, ALG2, TMCO6, SRP14, NUBP1, CCDC71, GPR65, DGKH, PAG1, C5orf15, MRPS15, CHST14, CCR5, MTSS1, FCGR2A, ENPP5, MTRR, ME2, TAF8, SH3BP5L, CAPN15, TPD52, ST14, TMEM185B, TXLNA, C19orf53, MAF, NUP188, PER1, CD163, CNOT10, SIPA1L1, CCDC149, TNFAIP2, ZNF706, SLC35A5, SORL1, COPB2, LAMTOR4, CYB5D2, PPP3R1, ZBTB2, SERPINB9, WDFY4, TMEM60, SLC25A22, UBA3, TRAF6, TLR5, COPG1, UPF1, PLRG1, JUN, NAAA, SRD5A1, UBAP2L, BAG5, POLR2L, TLR4, PHRF1, ZNF513, SLC35A4, SRPRA, TFIP11, C3AR1, POU2AF1, CARD9, NCK2, P2RY13, MCTP1, NSUN2, ADGRE2, AQP1, RASGEF1B, TLR6, RARA, CHAF1A, TRAPPC2L, CACUL1, NAGK, DEPP1, SZRD1, DDX6, TRIM52, ZNF646, PTER, APTX, MPPE1, KAZN, LCLAT1

Column: 41598_2021_96095_MOESM4_ESM.xlsx-1_vs_2-6-Gene
Caption: were divided into clusters according to the previous PCA results. Additionally, a Supplementary spreadsheet **3**  Supplementary Information 4
Genes (1150): ARL6IP6, FPR2, LIMS1, ITGAM, NDUFS4, ZNF12, EDC3, SOCS1, ARHGAP25, NAAA, ASB3, MYO5A, ADNP, ASXL2, PDLIM7, MSH6, CD3G, RFX3, PEAK3, THEMIS, IGSF6, UNC93B1, UNC45A, MRS2, FADD, FAM217B, SLC30A7, ACTR2, COMT, TRMT2B, ARFIP1, RNH1, ILF3, AHR, PTPN9, MRPL1, SNTB2, ATF6, DUSP7, CASP8, TM6SF1, ALG2, RPS6KA3, UBQLN2, PTRHD1, ZNF397, TSHZ3, SLC39A6, KXD1, MICB, MCTP1, LY86, SARM1, OAS2, TMEM168, IL27RA, PTAFR, EDEM2, LPXN, ITPRIPL1, SLC30A5, ZNF101, SPPL2B, LIG4, STUB1, CARD19, ZBTB33, CEBPD, PLAC8, USP30, RPS6KA5, SAXO6, CC2D1B, ABI3, PSMB4, PCED1B, TINF2, EHD3, YIPF2, PSMC5, TOR1AIP1, TMEM87B, SLA, MBP, KDELR1, NUAK2, NSD2, IRF2BPL, ZNF200, CYB5D2, FAM78A, PSME4, PPIF, RHOB, SRPRA, CCDC71, PRR5L, CNOT10, PIP4K2C, INPP5A, TLR4, CHAF1A, KLF7, C2orf42, FBXL12, VCPIP1, SLC25A44, CSDE1, DISC1, RPUSD1, SGPP1, NEDD8, RAB35, SIDT1, SH3BP5L, UBA3, NLRC3, PHF20, CERS2, AP3M1, PID1, TLR1, VDAC2, CEPT1, U2AF2, CASS4, MGAT2, AURKAIP1, GLUD1, GNS, GNAQ, PPP1R3D, MAP3K5, CDK16, UBE2Q1, MANSC1, TGFBRAP1, KIAA0040, RGS19, TFRC, ZNF107, SF3B4, RCOR3, LDAH, RAB29, TRNAU1AP, GIMAP4, DENND1B, UBE4A, FBXO38, MTMR1, ATP5PO, KCNE1, FAM120B, PPIB, PSMC3, ZC3H10, PHC3, LRRK2, UTP14C, CHST14, SGPL1, TMEM127, TNFAIP2, LPAR5, NUBP1, PSMC6, LAMTOR4, GLUL, ALPL, STEAP4, TECPR2, AQP1, ADA2, CD8B, FMNL3, IFIT5, UBE2V2, GPX4, ALDOA, HRH2, ZBTB2, SLFN11, SLC12A6, DRAP1, H2BC18, TLR8, ADGRE2, AK2, TLR5, RNASE6, LRRK1, KLF13, CSTF1, RBBP5, TSPYL4, TMEM43, KIAA2013, WDFY4, H2BC5, DNAL1, RBBP7, YARS1, CD300C, SLC39A9, RAB5IF, ZNF281, RIPOR2, OTULINL, COQ7, PHRF1, MANBA, PUM2, TLR6, ARMC7, PPT2, LRRC58, RAB8A, DOCK2, TUBB1, ARHGEF6, MAP3K3, TNPO2, C16orf54, TMEM170B, BTN3A1, LEO1, MOGS, ITPK1, AAR2, SLC25A22, COPB2, GPR132, PAFAH2, C1orf122, MSL1, STX11, GSTM4, RTF2, MAD2L1BP, PIK3AP1, KCNJ15, ERAP1, ULK2, HPS3, SLC25A24, RASGEF1B, NFATC3, CTU2, NAA38, JADE2, MLX, TRIM52, BTN2A1, COMTD1, ROMO1, TEX261, ELF2, QTRT2, NDUFA3, TRIM21, H4C11, ADGRE5, TM7SF2, ANKRD9, NECAP2, IRF5, RLIM, NAA50, TMED4, LRRC61, MRPS15, TBXAS1, OGT, LILRA6, PTMA, CAAP1, H2BC21, EFL1, LYRM4, LIX1L, NUP155, CARD9, CCR5, SZRD1, CARD6, ENTPD1, TCEA2, EXT1, LCLAT1, METTL13, ZNF706, HYCC2, MED1, SSH2, RNF146, CDC42SE1, RASA2, C1RL, GUSB, NEMF, MTA2, MCM6, KDM4B, RPL12, DHFR2, MMAB, PAN2, MANF, CD48, H2AC8, TM2D1, SIPA1L1, ZNF264, MTRR, WDR36, RPL24, FCGR2A, PEX11B, FERMT3, TIMM13, TRAM2, RPN1, ZNF121, D2HGDH, LFNG, MVD, SIGLEC9, RPL35, RAB13, ELOA, USP7, TMCC3, IKZF2, EYA3, NADK2, IFT122, DAP, ERVK3-1, APC, H2BC11, ZCCHC3, DEPP1, MTSS1, ANKRD44, MS4A7, PTGER2, TBP, PIK3CG, THUMPD1, HMOX2, PEX13, NIBAN1, PTCH1, PRRC1, ACTR5, DEPDC5, ZNF557, TXNIP, DNAJB6, TET2, GIT2, ANAPC11, RELCH, FGL2, HUWE1, DUSP6, WDSUB1, KLF4, TLR10, FRAT1, ZNF700, CLEC10A, PPP3CA, LARP4B, TWF1, POU2AF1, TK2, ILRUN, CCR7, CSRNP2, BUD13, STRN3, PHAX, CBX1, TRIM26, SLC35A4, ZKSCAN8, JAKMIP2, DYNLL2, NBEAL1, INPP4A, PFKFB2, RNF4, KDM6B, SULT1A1, PPM1F, RACK1, HAL, AKAP8L, PIAS2, ATP5ME, AVL9, CTSC, KCTD18, ZNF134, GRK3, CDC42EP2, MORC2, PPP3R1, PARP9, MED20, ABCG1, NFKB1, PDSS2, NAIF1, COX7B, PAN3, LAX1, PLGRKT, RNASEL, MGAT5, SLC12A9, FRAT2, TAF5L, ZBTB34, CPT2, ZNF117, PISD, PARP4, MAP2K1, ZNF326, NOTCH1, IKZF1, CSF1R, FANCG, FAM117B, UTP6, RPS10, DSE, CD63, QRICH1, GLT1D1, PARK7, USF2, PIAS1, APMAP, PTER, GPR183, WRAP73, SLC9A8, OSBPL8, GAS7, MORF4L2, CELF2, PER1, FAU, GLI4, ZXDC, DHX40, CX3CR1, FCRL6, YBEY, NCSTN, NUP98, MRPS7, TMEM260, DEGS1, ARHGAP1, INAFM2, CASC3, MOCS2, RPL8, PACC1, NUP205, NAPB, CPNE5, CAMK1D, CCNJL, CREB1, CHST15, IRF8, HERC4, SNX20, SYNE3, RRAGC, EEF1B2, CYP27A1, SERPINB9, PCK2, ME2, KATNBL1, HLA-F, MNDA, MX2, SIGLEC7, CPPED1, UBAP2L, ZNF428, UQCC5, TAF8, PPM1M, SRP14, NLRC4, RPL36, N4BP1, TSC22D4, CFAP20, SPATA13, AGTRAP, MRPL28, SHTN1, TPST1, ADGRG5, HS2ST1, VIRMA, SLC8A1, DOCK11, RARA, MS4A4A, PEX26, TMCO6, RNF44, CDS2, CSTF2T, USP3, SLC31A2, IFI16, SBF1, PYCR2, GNAI3, SLC43A1, HDHD5, MZB1, TARS2, ZNF623, PLXNC1, NACC2, TES, NAA10, RPS18, GPR65, MEGF9, ISG20L2, SH2B3, RIT1, OAS3, DDX23, TFIP11, HDAC5, NUP37, SGK3, WDR1, FAM199X, TSSC4, ACTL6A, RBM47, UBXN11, PLCG2, PTGDR, PPP1R14B, INTS10, SMARCAD1, S100A9, EFNA4, PTPRE, TNRC18, H2AX, SORL1, MGAT4A, TBC1D5, ST3GAL5, UTP23, WDR82, ZNF230, SLC46A3, C2CD5, MAN2A1, POGK, SEMA4C, ZNF529, KRT1, CREB5, BCL10, POLR2L, BIN2, WDR11, DDX6, RPL14, LSM3, RPS14, TUFT1, ZNF146, RTF1, KIF3C, FAM3A, TRAPPC2L, ATP13A2, DOCK8, HEATR3, TXLNA, MMGT1, REM2, HS3ST3B1, TMEM170A, SIRPA, LNPK, APOBEC3A, CXCR2, BTN3A3, S1PR5, RCCD1, PAG1, TRAF6, CTSS, ANKS3, SPRYD3, ZDHHC8, NUDT5, TNFSF14, LDLRAP1, CHST2, KCTD12, DGCR2, ZMYM5, ZNF320, MERTK, SH2D3C, SEC24C, BEST1, RPL32, ZNF831, MRPL57, SAP18, GIMAP6, HDGFL3, RPS20, OSBPL11, VPS8, TBCA, MZT2A, CD53, CD180, PHF11, PPP1R10, SEMA4D, H3C4, ASCC3, CORO1A, OSGIN2, CD160, FGD2, TXNL1, ISOC1, TMEM80, SEMA4A, CYP4F3, KAZN, OSER1, BTG3, RPS5, TFAM, FRMD8, ZC3H4, FCGR2B, MRPS21, POLB, SYNGR1, MPEG1, ZNF708, UBC, NPM1, TTC16, ZNF622, NDUFAF8, IQCE, NEDD9, NHSL2, RPS6KA4, TCTN3, HERC6, GADD45B, C19orf53, APTX, FRA10AC1, NUDT2, SRD5A1, PLEKHF1, MITD1, MRPL43, PEBP1, SF3B5, SYNJ1, CHFR, ST3GAL2, SLCO3A1, SLC25A43, STX4, CYRIA, CIRBP, TRADD, SPCS3, CCR1, SEMA4B, TADA2B, IRAG1, RESF1, JKAMP, GADD45G, CKAP4, LILRA1, RIPK1, DPEP2, RIC8A, SLC35A5, FNIP2, ACTR1B, BLOC1S3, SMARCD3, HK3, TRA2B, WDR20, ENPP5, FOXN2, UBE2M, SELENOO, TLR2, TMEM209, TGFA, SLC35C1, VAV3, FBXW7, IQGAP1, SLC19A1, G0S2, TSHZ1, EDRF1, ELP2, GPR27, SLC22A15, G3BP2, ST14, ARHGAP27, BACH1, TRAF7, IRF2, TOR1A, HIBCH, ZNF385D, SLC35B2, UQCC3, TMBIM6, CREBRF, BAG5, SCYL3, PARP1, IL1R2, DOK3, ATF4, CACUL1, ZNF513, BET1, DYRK2, ULK1, NDUFAF1, LMTK2, XPO1, RHOH, DDX28, SFT2D2, CAMK1, DUS3L, RNPEP, CAMLG, CRAMP1, NSMCE3, RANBP3, SYK, PLPBP, DOLPP1, TMEM164, TM9SF2, TP53RK, CREB3L2, TOMM22, RPL39, TMEM185B, CDK7, RCOR1, SAMHD1, C1GALT1C1, UBR7, ARID3A, ALG3, PPAT, CXCR1, RAB10, POU2F2, UBE2L3, OAS1, CBL, SELENOW, HPS6, DYNC1H1, PTGER4, DAPK1, NENF, SLC9D1, NLRP12, SLAMF7, CCDC124, RPL37A, FBXO41, PPP2R2A, RIMOC1, ATG9A, SLC25A17, TRIM27, CD40LG, RASGRP4, RPLP1, PCIF1, METTL3, COPG1, ZC3H7B, GAPDH, YRDC, CSTF2, RAB9A, TMEM60, CTSH, MPPE1, CSF2RB, CRYBG1, PCID2, NDUFV2, CYP1B1, CISH, TRA2A, MSANTD4, YPEL4, C3orf38, CNDP2, GSK3B, RBM12, RPS9, UCK1, LYRM1, RPS17, NSUN2, C3orf62, BUD31, STK11, CALCOCO2, EMC7, MTRFR, CD4, CD93, EEF2, CANT1, TMEM69, AHNAK, NDUFA11, CNEP1R1, SLC35F6, RPL5, NAGA, EXTL3, DDX17, MRPL49, CYFIP1, EIF1AD, ZNF438, PRAG1, PRDM1, DGKH, CALM2, ARL11, APOL6, DHX8, LRFN1, TNIP1, HSPA1L, GOSR1, TMEM51, SUDS3, DERA, RAB3D, PTPN6, INTS1, PUS1, DPF2, CLIP2, SMU1, BRWD1, SUMO3, TPD52, SIT1, ETFB, SNX19, TRIM35, NIP7, ILKAP, WDR83OS, VPS52, SNAP23, PPM1D, TMEM68, CDK13, IQCB1, FCMR, F2R, MAP1LC3B, GRK5, TTC9C, ZBTB40, SLC1A3, NUP188, DCAF11, MAML1, TAF2, CDC37, SPTAN1, LOXL3, CYCS, FADS2, MARCHF7, DPY19L3, C5orf15, TNFRSF8, TTI2, TMEM9, RPS8, IPO11, GIMAP5, ADCY7, LRRC8C, PARP14, RPS25, ST8SIA4, RBSN, GTF2H3, DCP1A, C3AR1, CFLAR, ALG8, EIF3B, INTS14, SLC24A4, P2RY13, SLC16A7, RAP1GDS1, PUDP, ABAT, KCTD9, MAFB, TTYH3, XYLT1, PLRG1, GDF15, ATP13A1, MAF, LIN7C, EIF3J, RFX5, CCDC149, SLAMF6, FXR2, LRRC4, DHX9, TRANK1, EED, ZNF467, TNFRSF1A, MCPH1, EPB41L3, PRRT3, DHPS, MFAP1, ERBIN, SERINC3, ARPC1B, ABT1, PDCD6IP, E2F3, LNPEP, H2AC20, DBI, GTF3C2, LY75, ING1, CD59, RNF145, SENP1, IL18RAP, ANXA5, LRRC8D, MX1, HVCN1, NFKBIL1, TRAPPC8, GTF2H1, LEF1, ZNF746, PPWD1, HINT1, KBTBD2, TCEAL8, IRGQ, H1-0, MRPL16, ADO, MPV17, METAP2, ATP11A, CFP, IFFO2, CARD8, SNRPD2, MAP3K1, EIF4H, TRAPPC14, RNF130, B3GALT6, PREX1, ZNF585A, SPHK2, FKBP11, B4GALT4, RPL41, CAPN15, APH1B, SAMD9, METTL25B, RCC2, IGBP1, MYD88, ZNF558, PIDD1, PRF1, ABHD14B, ARNT, EPC1, JUN, GIMAP1, VPS39, ABCC1, RPL3, IL18R1, CHCHD2, BAHD1, ZNF75A, MARCHF1, KLHDC2, SOS2, RBMXL1, RPS11, RPS15, ITPKB, GIMAP8, DFFB, NDUFB8, SYT11, ENSA, MCMBP, INTS5, WWC3, SEPTIN9, ADAM9, RUFY1, RPL23, CD86, S1PR1, UMAD1, HDDC3, DYNLT1, HBP1, CPVL, ZNF646, NAGK, IRF4, PAQR8, TUT7, H1-2, BEX2, PSMA5, DIDO1, YY1AP1, PLXDC2, STAMBP, TMEM229B, ST6GAL1, GORASP2, KIF13B, ACSL5, IL16, TGFBR2, AAMDC, SLC16A5, IFI27L2, LMBRD2, UNC50, GCDH, CD163, UBE2D2, SDHC, NRBF2, ETF1, SP3, SLC16A6, NDUFB11, MOSPD2, CHMP7, RABIF, AGBL5, GLIPR1, GLCCI1, SIGLEC14, TUG1, UBASH3B, FZR1, NCK2, SLC71A2, CYBB, MAP1LC3A, CALHM2, RBM8A, LATS1, TSPAN14, CBX3, GTF3A, MR1, ZNF148, WIZ, JOSD1, SOAT1, DGLUCY, RAPGEF1, UPF1, CSNK1D, TP53BP1, UFC1, COPB1, MASTL, ZNF641, TGIF2, HEATR5A, NLRP1, JCHAIN, F13A1

Column: 41598_2021_96095_MOESM4_ESM.xlsx-1-2_vs_3-6-Unnamed_0
Caption: were divided into clusters according to the previous PCA results. Additionally, a Supplementary spreadsheet **3**  Supplementary Information 4
Genes (1244): CBX3, CASP8, ADAM9, MAF, TPD52, MRPL57, INTS14, BRAF, TRIM35, ZNF641, CXCL8, CYBB, DPP3, NDUFAF1, ZNF622, CORO1A, PCMT1, UQCRB, NXT2, SLC35C1, IFI27, PHAX, TRIM52, MAGOH, QPCT, SPATA20, ABCA1, SHTN1, PPP1R3D, COMMD6, CMTM2, RTL5, NENF, CCDC66, RPS21, CHST14, GABARAPL2, RPL23, RPS11, TM7SF2, ALDH16A1, DISC1, SERINC3, ZNF148, KPNA4, C1orf52, FCRL6, ZNF275, ZFAND6, CAMK1D, APTX, RIOK3, HIBCH, B2M, NUAK2, IRAG1, GLT1D1, RAB18, ADAP2, TLR10, FRY, CCT4, C1GALT1C1, SRPRA, ZNF146, PPP1R15A, ZNF75A, MAP1LC3A, ADAM19, NDUFB2, POLR2L, PSMA5, SLC35E3, CX3CR1, GPR27, TGFBR2, RNASE6, PYURF, ELF4, RTRAF, BTBD9, NHSL2, LIX1L, ABI3, RBSN, DOCK11, UAP1, MGA, RPL7, LRRC58, CD53, MTURN, KATNBL1, TUT1, RPS25, TRMT6, FRA10AC1, GET3, COPS2, GNB1L, INTS6L, ZNF468, NAP1L1, KIF3C, RNF181, CTSH, PHGDH, TRIM21, STING1, TFDP1, ENPP5, FAM217B, MSH2, DPF3, MANBA, TFDP2, RPL12, RPS16, HYI, IL21R, DPAGT1, GIMAP6, THEMIS2, CHMP5, CD27, TMEM39A, SEPTIN9, GDF15, SSH2, AQP1, GCNT2, WDR77, MAD2L1BP, WDR1, MARCHF6, CREB5, TMA7, CHMP7, PLXDC2, CREB3L2, COX7C, SMS, TXLNA, SUDS3, NFKB1, SNRPN, S100A6, FPR2, APH1B, UBQLN1, ZCCHC3, CALHM2, SLC35D4, SCOC, CAPN2, DEPDC5, RPL14, LATS1, COX6C, FKBP11, EPB41L3, CARD9, HS3ST3B1, SLC24A4, RFWD3, MANSC1, BUD13, MOGS, POLE4, LMTK2, ZNF780B, EIF1AX, RPS27, PTGDR, CCNJL, GTF2H1, KCTD9, DAP3, PARP1, SLAIN2, CANT1, TGIF2, GPX4, HSPA1L, COMT, ST13, PDE4B, LAMTOR4, MAP2K3, SIMC1, RHOBTB2, GADD45G, KRT10, SMAP2, NUP188, DYNLT3, SLC31A2, CD300C, APOBEC3A, COQ7, C1orf122, PYCR2, TOMM40, CXCL1, UBASH3B, ZNF318, NDUFB1, MTPN, SEM1, CZIB, H4C11, CISD2, TOR1A, PPP6C, FGD4, CTSC, RPL36, RPS6KA3, BAG5, ARID1A, DSE, IGBP1, FAM89B, ZHX1-C8orf76, SLA, NDUFS4, CD180, RPS27A, CRIPT, TLR2, RHOA, RPS3A, THBS1, XYLT1, DDX23, NDFIP1, STT3B, WDFY4, ZSWIM6, HPS6, HIRIP3, ORAI3, OTUD3, S1PR1, CD86, TECPR2, ATP6V1G1, TBCA, TSPAN17, FDFT1, ENY2, PRF1, MCCC1, NDUFA1, IRF4, IPO4, LIN7B, CRAMP1, RNH1, CHCHD2, PRRC1, TLR8, MORF4L2, UBE2L3, METAP2, EED, ZNF689, SS18L2, CCL3L3, ANXA5, NSD3, CISH, CD14, RAB11A, RARA, WDR70, DRAP1, SLC35A4, DPY19L3, PIGP, MOSPD2, PSD4, DOLPP1, C16orf54, RIMOC1, PSMA7, RPL36A, RPS24, CCR5, DOCK8, RPS27L, FZR1, SUV39H1, PSMA1, ETFRF1, ARHGEF6, TMEM209, TMEM167B, ACTL6A, CDKN2C, COX14, RPL7A, HSP90AA1, TXNIP, HK3, RPA1, CCDC71, FAU, TBC1D17, TPT1, DUSP22, CSDE1, ZC3H4, CD52, NPRL2, RDX, TBXAS1, NEDD9, GSTO1, MPV17, PICK1, SERTAD3, CCDC149, PLEKHG3, E2F3, ZNF428, PISD, RPL5, TRMT112, PDLIM7, SDHC, RIPK1, SLC38A10, WBP4, RSL24D1, UBE2B, ADIPOR2, COX7A2, SUB1, DGKH, CRYBG1, ARHGAP1, CDV3, SORL1, CIB1, BRI3, CTSS, SHC1, CASTOR1, UBE2E3, DNAJC2, PDLIM2, AP3M1, GBP2, RFT1, RPL38, FAM78A, FAM219A, NR3C1, ATP5PO, TNIP1, ADGRE5, RPS7, ZNF623, BTN2A1, VPS45, TMEM218, DPF2, PIGN, BCL2A1, MSL1, TRAF6, RBM47, FBXL12, OAS2, IGSF6, PAQR8, USP48, GNS, PRCC, ZBTB2, TCP11L1, ATP5MG, CHFR, SIGLEC7, KLF10, MRPS21, TPST1, SH2D3C, AK2, CIZ1, PEX11B, H2AC8, DAAM1, CDC42EP2, CARD16, ZNF738, GNAL, SAT1, ZC3H6, C5orf15, ATP5ME, SLC9D1, RUBCNL, STEAP4, YPEL4, TSPYL2, OGT, MAP2K1, SNAPC5, SPATA13, NECAP2, NEMF, KCTD2, SF3B4, PPP1CB, MAP1S, BMI1, FGL2, RCOR1, ADRB2, RAB3D, COPS9, KLHDC2, TOMM22, GTF3C2, ANKRD9, PSKH1, KXD1, JKAMP, WDR81, FBXW7, SAXO6, JOSD1, TBC1D5, CTU2, ETFB, PLXNC1, LSM1, SPHK2, ATP11A, TSLIG1, RPS8, PELI1, RFX5, ADGRE2, RMND5A, MS4A7, TOR1AIP1, DYNC2I1, SZRD1, RPL15, MX2, CNOT3, GDE1, C1RL, GRK5, H2BC5, ZNF438, PPP2R2A, ATP6V1H, RAB13, TXNL1, TMED1, RAB9A, CSTA, ABCG1, RAPGEF6, EEF1B2, CYP1B1, RMP64, ZNF281, RPL35A, PIN4, SLC71A2, PFDN5, ZNF585A, CNOT10, DYNLL2, USP12, PIK3CG, USP3, ING1, CAPZA2, CHST2, FTL, UQCRH, NAGA, DIDO1, MARCHF1, FAAP20, NUB1, RNASEL, CTR9, TRPM7, FUS, GADD45A, IFFO2, CGRRF1, SUMO3, DAP, TRMO, ATP5MF, UBC, RPS29, NAAA, TAX1BP1, DAPK1, SLC35A5, CTBP2, PARP6, PUS1, ZNF134, KCNJ15, ATP5MC2, NAPA, CWF19L2, FADD, FBXO38, TSTD1, WDR75, TMEM229B, IGF2BP2, EIF1B, ERVK3-1, ZBTB33, MCTP1, S100A12, KIAA0040, ZBTB34, RTF2, RAB6A, RTL6, DYNLT1, HINT1, APC, MARCHF7, ZMYM6, PARP14, DHX40, RBM12, CKAP4, TTC16, ESYT1, PCBD1, TMEM127, PDK2, ARHGAP25, IL1R2, MST1, WIZ, LFNG, PBX1, CNNM4, CHTF8, SPCS3, ARF4, CSTF2, ARPC3, RHOB, POLR2K, ERMAP, FAM120B, ENSA, HDGFL3, CYRIA, ORC5, BSG, ANKRD44, COPG2, TSHZ3, FKBP5, HIPK2, SART3, ALG2, GBP1, CHD8, RCC2, UBE2D2, SLC48A1, DUSP18, CD93, SELENOW, MAML1, RBM8A, PDCD6IP, CBX1, RPS5, POU2AF1, TNRC18, LRRFIP2, KLHL5, POLB, CIAO2A, AHNAK, UBXN11, PTPRF, YPEL5, KRT1, KIF5B, PDE3B, MAML3, ZNF48, INAFM2, APEX2, S100A9, SOCS1, C4orf36, IRF8, CPNE5, OSER1, POU2F2, VDAC2, DGLUCY, CDC37, GIMAP8, ACTR2, RPA2, NUP37, RPL31, C18orf32, WDR20, SH2B3, MTSS1, DUS1L, TGFBRAP1, PTGER2, MEGF9, SLAMF7, UQCRQ, TP53RK, SLC16A6, NEK1, GNAQ, LSM3, HIVEP3, CCNC, RGS16, UTP6, CCDC71L, POLR1B, CRY1, CSRNP2, DENND1B, RPS6KA4, SNAP29, ZNF831, ANAPC16, TMEM43, SLC4A7, CREBL2, CETN3, RIPOR2, CYBC1, RHOH, TMEM106C, MCM3, ADA2, LMBRD2, INSIG1, ATF6, F13A1, TSPAN14, NCSTN, TRADD, TAF2, DHX58, MTMR1, TMCC3, XPO1, TNFAIP2, MRPS5, CALCOCO2, CD2AP, FRAT1, MPEG1, GMFG, CPT1B, H2BC4, ATP5MK, TRA2A, TGM2, ULK1, GAR1, PAPSS1, SRP68, RPS12, MRPL55, CSF2RA, TFIP11, CAMLG, CDK13, RPL6, ABAT, RPL11, CXCR4, ZNF512, GPR160, DNAJA2, FOXN2, VPS26C, TMEM87B, COX7B, NDUFA6, CYB561A3, P2RY13, MRC1, BRWD1, EIF1, MTMR2, PUDP, SARM1, TBC1D25, DUSP7, LPXN, RPS20, SYNGAP1, COPG1, PTK2, ITM2C, RPL39, AKR1C3, RPS6KB2, METTL5, TCTN3, DHX35, ETF1, CMTR1, TMEM185B, SUPT3H, ZNF706, OCIAD2, CPT2, RPS14, PCNP, RNF130, CNP, EXTL3, DOK3, FMNL3, UBE2M, MAP3K8, ITM2B, C2orf69, PPM1F, RPL32, ANK1, IL16, ARPC1B, H2BC8, SWT1, MZT2A, CNDP2, SLC18B1, RPL9, CSTF1, TRANK1, LCLAT1, NFKBIL1, HVCN1, ZFAND3, CCNG1, INTS5, IGSF8, ADPRS, EFL1, FMN1, TCEANC, WDR83OS, PANK2, C3orf62, NUP42, PGM2L1, RASGEF1B, C3AR1, LRFN1, RPL24, TLR1, CASS4, CELF2, EIF3J, PLXNB2, NUDT5, ENTPD1, HMBS, PTRHD1, JUNB, PCED1B, PPP1R10, CHCHD3, JADE2, LSM10, EZH2, METTL13, TLR4, MICB, LAP3, ABHD15, RUVBL1, RIPOR3, STRAP, CHST15, CARD8, MPPE1, S100A8, ALKBH5, AGBL5, CEBPD, H2BC11, SLC8A1, TEX264, SLFN11, NFKBIA, MERTK, IRF2BPL, HES6, MRPL1, TLR5, RPS23, TFE3, ALDH5A1, PCK2, KDELR1, RCOR3, CARD19, ALDOA, PLEKHF1, GALNT7, SIT1, H1-0, H1-4, XNDC1N, TES, PPID, S100P, RNF216, ATG4D, GTF3A, RPS10, NAGK, CSF2RB, BCL10, MASTL, HMGN5, MMP24OS, SUFU, UNC50, FIG4, LY75, THOC7, TRMT1, STK11, NIBAN2, PTCH1, SIDT1, MAP3K13, UTP14C, TMEM260, ZKSCAN5, RIT1, JCHAIN, INTS10, RELCH, HRH2, SBF1, DFFB, ERGIC1, SPRYD3, INPP4A, SNRPD2, PPIP5K2, ADO, TLR6, LRRC14, TIMM8B, TMBIM6, FAM117B, MNAT1, CFAP20, CTNNAL1, PECR, RPL26, ARHGAP27, BCLAF3, ZC3H7B, CCR1, PTP4A2, CASP10, SLC35B2, SLC37A2, SLCO3A1, IQCB1, LAMTOR1, BTN3A3, LYRM1, LPAR5, ING2, ITPRIPL1, CSF1R, NXT1, H2BC18, METTL9, SLPI, CBR4, EIF4E, BTG3, CLCN3, EIF4A3, GPR183, NTAN1, SNRPG, PAN3, CMKLR1, NAA38, KCTD12, TRIR, ARID3A, MAFB, PREX1, ACSL5, ALG3, NRIP3, CDKN2D, PTPN9, GIMAP1, IPO11, TUFT1, TRIM26, POLR3K, ATP5PF, HDAC5, PPP3R1, KAZN, RAP1GDS1, RPS19BP1, TM9SF2, CXCR2, LDLRAP1, MSH6, MOB1B, RBBP7, C11orf24, NIBAN1, TUBGCP5, SKP1, PCIF1, ASPHD2, CMBL, FNTA, CD163, H1-2, DPY30, COA8, CACUL1, APOC1, LRRC8C, ZNF264, NAIF1, H2AC20, PMAIP1, RETREG2, GIMAP5, UBL5, IER5L, GORASP2, EDEM2, ZKSCAN8, EDEM3, TM2D1, ZNF182, AIDA, H3-3B, ZNF608, ATF4, OPTN, UBE3B, ANKRD42, ACKR1, SLC25A20, MGAT2, COX7A2L, SELPLG, HNRNPA0, COLGALT1, UQCR11, ASXL2, ZC3H10, STRN3, GNAS, PCBP1, TMEM9, ACHE, DGCR2, SIRPA, HILPDA, MFAP1, ZNF101, ITPKB, GNE, ZBTB40, TAF8, H3C4, PEAK3, SNTB2, DPYSL2, MOSPD1, VAPA, TAL1, ACTR10, SFT2D2, ARMC7, HNRNPC, RRP9, ATP13A1, MRPS7, IFT80, PPM1M, MED31, KIAA2013, GALNT11, TAF5L, OSBPL11, SLC25A35, RPS9, RAP1GAP2, CDKL5, PRR5L, RPS18, POGK, UBE2D3, MED1, SLC25A24, N4BP1, RESF1, FNIP2, DNMBP, APOL6, MAFF, MYD88, CPM, TEPSIN, AKIRIN2, COX20, CCDC124, FOXO4, HMGB1, UPF1, GLOD4, SLC1A3, TPGS2, TUT7, DPH3, PSMB7, REM2, KBTBD2, SMNDC1, TUG1, DHX16, TNFRSF1A, H3C10, ETFA, AAMDC, SLAMF6, POLA2, UCK1, TCEAL9, AMZ2, VBP1, TRA2B, C2CD5, MRPS15, COPB2, CD4, AVL9, SLC19A1, SYK, PWWP2B, PLCG2, G3BP2, C12orf57, SAMHD1, CASC3, LNPK, ZNF700, SRP14, AP3S1, CKS1B, NDUFA11, CD59, ADGRG5, RPS17, TOMM7, NOTCH1, PAG1, TMED4, TMEM256, UBE2F, RIC8B, AKAP8L, H2BC21, UBA3, COXFA4L3, G0S2, FBXL4, MYNN, RIC8A, MAP3K3, ATP5MJ, PCBP2, TGFB1, MAPKAPK2, KLF13, ITPK1, SLC61A1, FAM110A, CAPN15, MAP3K5, ZNF420, KCNE1, SEMA4A, GADD45B, RAB29, STK17A, WASHC5, CNEP1R1, LY96, PAFAH2, TRAM2, ZMYM5, AAR2, RAMP3, SNX20, SERPINB9, KLF7, BCAM, RAB5IF, MZB1, SEMA4B, TINF2, MAP1LC3B, SLC6A9, RPL41, EMC7, TNFRSF8, KCMF1, IL18R1, IRF5, TBC1D14, CD40LG, DCTN5, CYCS, GRK3, AZIN1, TMEM60, VAMP7, SYT11, CXCR1, VCAN, SEMA4D, RPL27, RCSD1, GKAP1, GBF1, SVIP, HDHD5, SOD1, U2AF2, C19orf53, MORC2, SLC9A9, RWDD1, RAB6B, RPL34, FARSB, MRPS18C, FAM120AOS, MAFK, RPS6KA5, NPM1, NUP133, TMEM80, TSHZ1, GLIPR1, NSMCE2, MR1, PARP4, SRSF3, SIGLEC9, RPLP1, NABP1, DDX17, TMCC2, PTER, DUSP6, DHX8, SGPL1, DDX28, BLOC1S3, NDUFA2, RPL35, PLEKHA3, RBMXL1, RNF187, HMOX2, MAU2, CYB5R3, HSBP1, METTL3, FBXO41, ZC3H15, EIF4B, TK2, SLC9A8, NBN, ID1, MIEF1, EDC3, CPVL, PIK3CA, TTI2, N4BP2L2, GIMAP4, RPN2, RPS15, LHFPL2, RPS3, WDR11, MCM9, FGD2, MON1B, RGS19, MGAT5, MVD, SLC30A7, KLF4, SAP18, IRGQ, RAB35, NAA10, CARHSP1, XPOT, RNPEP, GIT2, DYRK2
